Source: Rummagene, which extracts columns of genes from supplementary tables. Genes are given as human symbols even where the study used another organism, and not in the table's order.

Genes (7): HPRT1 IL6 TCN1 GAPDH ACTB B2M HMBS
Column: 13104_2018_Article_3620.nxml--Gene
Caption: highest Cq value among the six candidate reference genes was recorded in B2M at **1**  Result of statistical analysis of Cq values of selected candidate reference genes and target genesHCCOXACTBGAPDHHMBSHPRTB2MIL-6

Paper: PMC6071388
